Paper: PMC10997004
Source: Rummagene, which extracts columns of genes from supplementary tables. Genes are given as human symbols even where the study used another organism, and not in the table's order.

Column: med-2024-0929.nxml-Table_1-Gene_symbol; Table-S1-ExpressionAndSurvivalTable.xlsx-SheetName-Unnamed_1; Table-S2-ExpressionAndSubtypeTable.xlsx-SheetName-Unnamed_1; Table-S3-ImmuneAndExprTable.xlsx-SheetName-Unnamed_1; Table-S3-ImmuneAndExprTable.xlsx-Sheet1-symbol; and 4 more
Genes (14): ACTB, ACTN4, CAPZB, CD2AP, DSTN, FLNA, FLNB, INF2, IQGAP1, MYH10, MYH9, MYL6, PDLIM1, TLN1
